Paper: PMC9630115
Gene lists read by software from the paper's tables and supplementary files (Rummagene). Names were converted to human gene symbols, whatever the organism studied; row order is not kept.

Column: 41586_2022_5273_MOESM3_ESM.xlsx-Supplemental_Table_2-Supplementary_Table_2_Antibody_catalogue
Caption: Previous work established robust expansion of the ASC compartment as a hallmark of severe COVID-**1**  Supplementary Tables 1–4
Genes (19): CCR7 CD14 CD19 CD24 CD27 CD38 CD40 CD69 CD86 CR2 CXCR3 CXCR4 CXCR5 FAS FCER2 MME PTPRC SDC1 SELL
